Paper: PMC5979488
Source: Rummagene, which extracts columns of genes from supplementary tables. Genes are given as human symbols even where the study used another organism, and not in the table's order.

Column: ijms-19-01237.nxml--Category
Caption: the most systematically studied molecular classes in relation to their roles in prostate cancer (**Table 2**)  Calcium and nuclear signaling in prostate cancer that is associated with specific channels and transportersTRP channelsTRPM4TRPM7TRPM8TRPV2TRPV6other channels, transportersSERCAORAI1mitochondrial uniporterInsP3R
Genes (6): ORAI1, TRPM4, TRPM7, TRPM8, TRPV2, TRPV6
